Gene lists read by software from the paper's tables and supplementary files (Rummagene). Names were converted to human gene symbols, whatever the organism studied; row order is not kept.

Genes (25): ATP5F1B, ATP5F1C, BACE1, COX10, COX11, COX15, COX5A, CPT1A, CPT1B, CYC1, CYCS, GPD2, HTRA2, MAOA, NDUFA10, NDUFA9, NDUFAB1, NDUFAF1, NDUFS1, NDUFS2, PDHA1, PRDX3, SDHC, SOD2, UQCRC2
Column: v1.xml-Table_3-Gene_Symbol

Paper: PMC3358533
